Paper: PMC9329285
Source: Rummagene, which extracts columns of genes from supplementary tables. Genes are given as human symbols even where the study used another organism, and not in the table's order.

Column: 41598_2022_16951_MOESM3_ESM.xlsx-Supplementary_Table_13a-Unnamed_1
Caption: involved in the regulation of genes linked to joint and phalange abnormalities (Supplementary Table **13**)  Supplementary Information 2
Genes (150): ABHD12, ACADS, ADAMTSL2, AGA, ALDH18A1, ALG2, ALX3, ANTXR2, AP4E1, AP4S1, ARID1B, ARX, AUTS2, BCL11A, BMP4, BRAF, CAPN3, CBL, CBS, CDC42, CDK5, CHRNA1, COL11A1, COL12A1, COL3A1, COL5A1, CREBBP, DCPS, DHODH, DNAJB6, DPM2, DST, DYM, ECE1, ELN, EP300, ESCO2, EVC2, FAM20C, FAT4, FBLN5, FBN1, FBN2, FGFR2, FGFR3, FGFRL1, FHL1, FLNB, GALNS, GCK, GDF6, GFPT1, GLI3, GLUL, GNS, GORAB, GPC6, GRID2, GUSB, HERC1, HOXD13, HRAS, HUWE1, IBA57, IDS, IFT122, IL1RAPL1, KAT6B, KCNJ2, KDM1A, KIF14, KLC2, KMT2D, LAMA2, LAMA3, LAMC2, LARGE1, LEMD3, LMX1B, LOX, LTBP2, MAF, MAP3K7, MATN3, MECOM, MEOX1, MUSK, MYMK, NOTCH2, NT5C2, OPA1, ORC1, OTX2, P3H1, PAX3, PEX2, PI4KA, PIEZO2, PIK3R2, PIP5K1C, PITX1, PLEC, PLOD2, POMT1, PRG4, PTF1A, RET, RIN2, ROR2, SALL1, SAMHD1, SATB2, SEC23A, SELENON, SF3B4, SGSH, SIX6, SKI, SLC1A2, SLC25A19, SLC29A3, SLC2A10, SLC5A7, SLC6A8, SMOC1, SMS, SNX14, STAC3, STIM1, SUFU, TAF1, TAPT1, TBCD, TBX22, TFAP2B, TGFB2, TGFB3, TGFBR2, TNFRSF11B, TNNT3, TP63, TPM2, TRIP4, TWIST1, UCHL1, UNC80, VPS13B, VPS33A, WDR35, ZBTB20

Column: 41598_2022_16951_MOESM3_ESM.xlsx-Supplementary_Table_13b-Unnamed_1
Caption: involved in the regulation of genes linked to joint and phalange abnormalities (Supplementary Table **13**)  Supplementary Information 2
Genes (125): ABCA4, ADAMTS3, AFF3, ALX4, ANTXR1, ARID5B, ARL6, BMP2, BMP4, BMPER, BPNT2, CD44, CDC42, CDKN1C, CDON, COG6, COL11A1, CREBBP, CSRNP1, CTNNB1, DHRS3, DMRT2, DSCC1, EDNRA, EHMT1, EN1, ENPP1, FBN2, FGF18, FGFR2, FGFR3, FLNB, FMOD, FOXC1, FREM1, FST, FSTL1, G6PC1, GAS1, GDF11, GDF6, GLI2, GLI3, GPC3, GTF2IRD1, HIF1A, HOXA2, HOXA4, HOXA6, HOXB9, HOXD10, HYDIN, IDS, IFT140, IL6ST, INTU, JUN, KAT6B, KIF3A, LMNB1, LMO4, LMX1B, LRIG1, LRP6, LRRK1, LYPLAL1, MAP3K4, MAPKAPK2, MBTD1, MDFI, MEOX1, MEOX2, MN1, MSX1, MYCN, NID2, NPR3, NRARP, OSR1, PAX3, PCSK5, PHC1, PLXND1, PPP5C, PRG4, PRRC2B, PRRX1, PSIP1, RAI1, RARA, RARB, RFLNA, ROR2, RPL24, SEL1L, SELENON, SEMA3A, SETD5, SH3PXD2A, SH3PXD2B, SHOX2, SIX1, SMOC1, SOX11, SOX4, SOX9, SP8, SSBP3, SULF1, TAPT1, TCF7L2, TENM4, TENT5A, TIPARP, TMEM63A, TP63, TTC28, TWIST2, VEGFA, WDR37, WNT5A, WNT9A, ZAP70, ZEB1, ZIC2

Column: 41598_2022_16951_MOESM3_ESM.xlsx-Supplementary_Table_13c-Unnamed_1
Caption: involved in the regulation of genes linked to joint and phalange abnormalities (Supplementary Table **13**)  Supplementary Information 2
Genes (64): ABCA4, ADAMTS3, AFF3, BMP2, BMP4, CDON, COG6, CTNNB1, DHRS3, DMRT2, DSCC1, ENPP1, FGFR2, FLNB, GAS1, GDF6, GLI2, GLI3, HOXA4, HOXD10, IFT140, JUN, KIF3A, LMO4, LRIG1, LRP6, LYPLAL1, MBTD1, MEOX1, MEOX2, MYCN, NPR3, NRARP, OSR1, PAX3, PHC1, PLXND1, PPP5C, PRRC2B, RAI1, RARA, RARB, RFLNA, ROR2, RPL24, SEL1L, SELENON, SEMA3A, SETD5, SH3PXD2A, SIX1, SOX9, SP8, SULF1, TCF7L2, TENM4, TMEM63A, TTC28, TWIST2, WDR37, WNT5A, WNT9A, ZAP70, ZIC2

Column: 41598_2022_16951_MOESM3_ESM.xlsx-Supplementary_Table_13d-Unnamed_1
Caption: involved in the regulation of genes linked to joint and phalange abnormalities (Supplementary Table **13**)  Supplementary Information 2
Genes (10): BMPR1B, CHSY1, CREBBP, FGFR2, FLNB, HOXD13, IHH, PTCH1, PTCH2, SUFU

Column: 41598_2022_16951_MOESM3_ESM.xlsx-Supplementary_Table_13e-Unnamed_1
Caption: involved in the regulation of genes linked to joint and phalange abnormalities (Supplementary Table **13**)  Supplementary Information 2
Genes (19): ARID1B, BMP2, BMPR1B, COL3A1, CREBBP, FGFR2, FGFR3, HOXD13, IHH, KIF1A, NOG, RETREG1, SOX9, TP63, TRPV4, TWIST1, WDR19, WNK1, WNT7A

Column: 41598_2022_16951_MOESM3_ESM.xlsx-Supplementary_Table_13f-Unnamed_1
Caption: involved in the regulation of genes linked to joint and phalange abnormalities (Supplementary Table **13**)  Supplementary Information 2
Genes (47): ARID1B, BMP2, BMPR1B, COL2A1, EIF4A3, FGFR2, FGFR3, FRAS1, GJA1, GPX4, HERC3, HOXD13, IHH, IL11RA, INS-IGF2, JAG1, KAT6B, KCNJ2, LIFR, MYCN, NHS, NOG, PDE3A, PHF6, PIEZO2, PIGN, PRKAR1A, PTCH1, PTCH2, PTDSS1, RBPJ, RUNX2, SALL4, SETBP1, SMARCA2, SOX11, SOX9, SUFU, TBL1XR1, TP63, TRPS1, TRPV4, WDR19, WNT5A, WNT7A, XYLT1, ZBTB20

Column: 41598_2022_16951_MOESM3_ESM.xlsx-Supplementary_Table_13g-Unnamed_1
Caption: involved in the regulation of genes linked to joint and phalange abnormalities (Supplementary Table **13**)  Supplementary Information 2
Genes (10): BMPR1B, FGFR2, FGFR3, IHH, NOG, PTCH1, PTCH2, SALL4, SETBP1, SUFU

Column: 41598_2022_16951_MOESM3_ESM.xlsx-Supplementary_Table_13h-Unnamed_1
Caption: involved in the regulation of genes linked to joint and phalange abnormalities (Supplementary Table **13**)  Supplementary Information 2
Genes (8): BMPR1B, IHH, NOG, PTCH1, PTCH2, SALL4, SETBP1, SUFU

Column: 41598_2022_16951_MOESM3_ESM.xlsx-Supplementary_Table_13i-Unnamed_1
Caption: involved in the regulation of genes linked to joint and phalange abnormalities (Supplementary Table **13**)  Supplementary Information 2
Genes (41): ARID1B, BMP2, BMPR1B, COL2A1, EIF4A3, FGFR2, FGFR3, GJA1, GPX4, HERC3, HOXD13, IHH, IL11RA, INS-IGF2, JAG1, KAT6B, KCNJ2, LIFR, NHS, NOG, PDE3A, PHF6, PIEZO2, PIGN, PRKAR1A, PTCH1, PTCH2, RBPJ, RUNX2, SETBP1, SMARCA2, SOX11, SOX9, SUFU, TBL1XR1, TRPS1, TRPV4, WDR19, WNT5A, XYLT1, ZBTB20

Column: 41598_2022_16951_MOESM3_ESM.xlsx-Supplementary_Table_13j-Unnamed_1
Caption: involved in the regulation of genes linked to joint and phalange abnormalities (Supplementary Table **13**)  Supplementary Information 2
Genes (140): ANO6, APAF1, APC, AR, ARID5B, ASAH1, ATP2B1, AXIN2, BMP1, BMP2, BMP5, BMPR1A, BMPR1B, BMPR2, CCN2, CDC42, CDKN1A, CDKN1C, CLCN7, CNMD, COL11A1, COL12A1, COL1A2, COL2A1, CREB1, CREBBP, CRTAP, CSF1R, CTNNA1, CTNNB1, CTSK, DBH, DHRS3, DICER1, DKK2, DUSP6, EBF1, EFNB1, ELAVL1, ELK4, ENPP1, EPC1, ESR2, FAM20C, FGFR2, FGFR3, FLNB, FNDC3B, FOXC1, FUZ, GDF6, GJA1, GLI2, GPC3, GSE1, HDAC4, HIVEP3, HOXC10, HOXD13, HS2ST1, ID4, IFT88, IGF1, IGF1R, IHH, IL6ST, INTU, IRS1, KAT6B, LIF, LRRK1, MEF2C, MLLT3, MMP13, MMP16, MYSM1, NDST1, NELL1, NKX3-2, NOG, NOS2, NPR3, NR3C1, PAPSS2, PAX3, PEX2, PGD, PKD1, PKDCC, PPIB, PRDM16, PRICKLE1, PRKAR1A, PRKCD, PRKRA, PRRX2, PTCH1, PTH1R, RASSF2, RB1, RFLNA, RGN, RPL29, RUNX1, RUNX2, RUNX3, RYR1, SATB2, SBNO2, SCUBE2, SCUBE3, SF3B1, SIK3, SLC38A10, SNX10, SOSTDC1, SOX11, SOX4, SOX5, SOX6, SOX9, SUCO, TBC1D2B, TBX15, TCIRG1, TENT5A, THRB, TMEM119, TNFRSF11A, TNNT3, TOB1, TRPS1, TWIST1, USP1, VDR, WDR19, WLS, WNT5A, XYLT1, ZNF521

Column: 41598_2022_16951_MOESM3_ESM.xlsx-Supplementary_Table_13k-Unnamed_1
Caption: involved in the regulation of genes linked to joint and phalange abnormalities (Supplementary Table **13**)  Supplementary Information 2
Genes (147): ACAN, ADAMTS5, ANXA5, APC, ARID5B, ASAH1, BMP1, BMP2, BMP5, BMPER, BMPR1A, BMPR1B, BOC, CACNA1H, CCN2, CDC42, CDKN1A, CDKN1C, CHAD, CHST11, CHSY1, CLEC3B, COL11A1, COL12A1, COL27A1, COL2A1, COL9A1, CRTAP, CSF1R, CSGALNACT1, CTNNA1, CTNNB1, CTSK, CYP26B1, DLX6, DPH1, DUSP6, EBF1, EBF2, EFNB1, EFNB2, ENPP1, ESR2, EYA1, FAM20C, FGF9, FGFR2, FGFR3, FLNB, FOXC1, FOXG1, FUZ, GDF6, GLI2, GSC, GUSB, HAPLN1, HAS2, HDAC4, HOXC10, IFT88, IGF1, IGF2BP1, IGFALS, IHH, INTU, IRS1, ITGB1, KAT6B, KIAA1217, LAMC2, LRP4, MAPK1, MATN1, MATN3, MITF, MMP13, MMP16, NAB1, NELL1, NFKB1, NID2, NKX3-2, NOG, NPR3, OTX1, PAPSS2, PAX1, PAX9, PBX1, PITX2, PKD1, PKDCC, PRDM16, PRG4, PRICKLE1, PRKCD, PRRX2, PTCH1, PTH1R, RAI1, RARB, RB1, RFLNA, ROR1, RUNX1, RUNX2, RXRA, SALL3, SATB2, SCUBE2, SEC23A, SH3PXD2A, SHH, SIK3, SLC39A14, SMAD3, SOCS2, SOX11, SOX2, SOX5, SOX6, SOX9, SPRED2, STK3, STK4, SULF1, SULF2, TBX1, TBX15, TBX18, TCIRG1, TENT5A, TGFB2, TGFB3, THRB, TLE4, TNFRSF11A, TNFRSF11B, TNNT3, TNS3, TP63, TRPS1, VDR, WNT5A, XYLT1, ZNF521

Column: 41598_2022_16951_MOESM3_ESM.xlsx-Supplementary_Table_13l-Unnamed_1
Caption: involved in the regulation of genes linked to joint and phalange abnormalities (Supplementary Table **13**)  Supplementary Information 2
Genes (54): ACAN, APC, BMPR1A, BMPR1B, CHSY1, COL11A1, COL27A1, COL2A1, COL9A1, CTNNB1, CYP26B1, ENPP1, FAM20C, FGFR2, FGFR3, FLNB, GLI2, HAS2, IFT88, IGF1, IHH, IRS1, ITGB1, LRP4, MATN3, MMP16, PAPSS2, PBX1, PKD1, PKDCC, PRG4, PRICKLE1, PTCH1, PTH1R, RFLNA, ROR1, RUNX1, RUNX2, SCUBE2, SHH, SIK3, SLC39A14, SMAD3, SOX5, SOX6, SULF1, SULF2, TBX15, TGFB2, TGFB3, TNS3, TRPS1, VDR, XYLT1

Column: 41598_2022_16951_MOESM3_ESM.xlsx-Supplementary_Table_13m-Unnamed_1
Caption: involved in the regulation of genes linked to joint and phalange abnormalities (Supplementary Table **13**)  Supplementary Information 2
Genes (86): ANXA5, ARID5B, ASAH1, BMP1, BMPR1A, BMPR1B, CCN2, CDC42, CDKN1A, CDKN1C, CHAD, CHST11, CHSY1, CLEC3B, COL11A1, COL27A1, COL2A1, CRTAP, CSF1R, CSGALNACT1, CTNNA1, CTNNB1, CTSK, DUSP6, EBF1, EBF2, ESR2, FAM20C, FGFR2, FGFR3, FLNB, FOXC1, GLI2, GUSB, HAPLN1, HAS2, HDAC4, ID4, IFT88, IGF1, IGFALS, IHH, INTU, IRS1, ITGB1, KAT6B, MATN1, MATN3, MITF, MMP13, MMP16, NAB1, NFKB1, NPR3, PAPSS2, PKD1, PKDCC, PRG4, PRKCD, PRRX2, PTCH1, PTH1R, RFLNA, RUNX2, SCUBE2, SIK3, SMAD3, SNX10, SOCS2, SOX9, SPRED2, STK3, STK4, SULF1, SULF2, TCIRG1, TENT5A, THRB, TLE4, TNFRSF11A, TNFRSF11B, TNNT3, TNS3, VDR, XYLT1, ZNF521

Column: 41598_2022_16951_MOESM3_ESM.xlsx-Supplementary_Table_13n-Unnamed_1
Caption: involved in the regulation of genes linked to joint and phalange abnormalities (Supplementary Table **13**)  Supplementary Information 2
Genes (15): BMPR1A, BMPR1B, CCN2, CHSY1, COL27A1, COL2A1, IHH, ITGB1, PAPSS2, PKD1, PTH1R, SOX5, SOX6, SOX9, WLS

Column: 41598_2022_16951_MOESM3_ESM.xlsx-Supplementary_Table_13o-Unnamed_1
Caption: involved in the regulation of genes linked to joint and phalange abnormalities (Supplementary Table **13**)  Supplementary Information 2
Genes (61): ACAN, ANO6, BMPR1A, BMPR1B, CDC42, CDKN1C, CHST11, CHSY1, CLCN7, COL11A1, COL27A1, COL2A1, CSF1R, CSGALNACT1, CTNNB1, CYP26B1, CYP51A1, ELAVL1, ESRP1, FGF9, FGFR3, FLNB, FOXC1, GLI2, GUSB, HAS2, HOXD12, IFT88, IHH, IL6ST, MATN3, MEF2C, MMP16, NOG, PAPSS2, PKDCC, PPIB, PRICKLE1, PTH1R, ROR1, RSPO3, RUNX2, RYK, SATB2, SHH, SOX5, SOX6, SOX9, STK3, STK4, SUMF1, TCIRG1, THRB, TNFRSF11A, TNNT3, TWIST1, TWIST2, VCAN, WLS, WNT5A, XYLT1

Column: 41598_2022_16951_MOESM2_ESM.xlsx-Supplementary_Table_1-Unnamed_8
Caption: or adjacent phalange. The DEA with log2FC > 0.5 and p.adj < 0.05 identified **1**  Supplementary Information 1
Genes (156): ABCD2, ABCG1, ABHD18, ABTB3, ACSF2, ACTN1, AFF1, AHNAK2, ANKRD1, APELA, ATXN10, BBOX1, BLVRA, BMP2, BMP6, BMPR2, BNC2, BOC, C1QTNF8, CA2, CABLES1, CACNA2D3, CADM1, CAVIN1, CCN3, CCN4, CCNI, CDON, CHGB, CHODL, CHRDL2, CILP, COL20A1, COL22A1, COL27A1, COL2A1, COL3A1, COMP, COTL1, CPE, CXCL14, CYTL1, DACT2, DHRS3, DNAJC12, ELFN1, ELK3, ENPP2, EPYC, ERG, EXTL1, FIBIN, FLRT3, FRMD1, FSTL1, GABRA5, GALNT15, GATA3, GDF5, GINM1, GPIHBP1, GRM7, GRM8, HAPLN1, HEG1, HEPACAM, HOPX, HPCAL1, IL1RAP, INHBB, KCNAB1, KCNB1, KCNJ8, KHDRBS2, KLF2, LAMA3, LIMD2, LIMS2, LTBP1, LTBP2, LZTS3, MAP1LC3C, MAP3K21, MAPK10, MARCHF3, MARCHF8, MATN1, MERTK, MGAT4C, MMP9, MYBPC3, MYLK, NCOR2, NEDD9, NEK2, NELL2, NOTCH2, NOXA1, NRAP, NRXN1, NTM, OLFM1, PALMD, PDGFC, PDGFRL, PDP2, PDPN, PI16, PTHLH, RAD50, RALY, RASL11B, RCAN1, RELN, RHAG, RND2, RRAD, RTN4R, RUNX2, RYK, SATB2, SBNO1, SDC2, SDK1, SEC24A, SHISA2, SLC17A9, SLC6A2, SNAI1, SNCA, SNED1, STK10, SUPT3H, TAC1, TCERG1L, TCF24, TGFB2, TGM4, THY1, TIFA, TIMP3, TNC, TRABD2B, TRIM55, TRPV4, TSPAN2, TSPO, UGP2, UNC5B, VSTM4, VWA1, WNT7B, WTIP, XIRP1, XKR4, ZBTB7C

Column: 41598_2022_16951_MOESM2_ESM.xlsx-Supplementary_Table_11-Unnamed_5
Caption: or adjacent phalange. The DEA with log2FC > 0.5 and p.adj < 0.05 identified **1**  Supplementary Information 1
Genes (88): ABCD2, ABCG1, ABHD18, ABTB3, ACTN1, AFF1, ANKRD1, APELA, BBOX1, BMP2, BMP6, BMPR2, BOC, CABLES1, CACNA2D3, CAVIN1, CCN3, CCN4, CCNI, CDON, CHGB, CHRDL2, COL3A1, COTL1, CPE, CXCL14, DACT2, DHRS3, ELK3, ENPP2, ERG, FIBIN, FLRT3, FRMD1, FSTL1, GATA3, GDF5, GINM1, HOPX, HPCAL1, IL1RAP, INHBB, KCNB1, KCNJ8, LAMA3, LTBP1, LTBP2, LZTS3, MAP1LC3C, MAPK10, MERTK, MMP9, MYBPC3, MYLK, NOTCH2, NOXA1, NRAP, PALMD, PDGFC, PDGFRL, PDP2, PI16, PTHLH, RALY, RASL11B, RCAN1, RND2, RRAD, RYK, SATB2, SEC24A, SHISA2, SLC6A2, TCF24, TGFB2, THY1, TIFA, TIMP3, TNC, TRABD2B, TRIM55, TSPAN2, UNC5B, VWA1, WTIP, XIRP1, XKR4, ZBTB7C

Column: 41598_2022_16951_MOESM2_ESM.xlsx-Supplementary_Table_12-Unnamed_5
Caption: or adjacent phalange. The DEA with log2FC > 0.5 and p.adj < 0.05 identified **1**  Supplementary Information 1
Genes (48): ACSF2, AHNAK2, ATXN10, BLVRA, BNC2, C1QTNF8, CA2, CADM1, COL22A1, COL27A1, COL2A1, COMP, CYTL1, DNAJC12, ELFN1, EPYC, EXTL1, GRM7, HAPLN1, HEG1, HEPACAM, KCNAB1, KLF2, LIMD2, MATN1, MGAT4C, NCOR2, NEK2, NTM, OLFM1, PDPN, RAD50, RUNX2, SBNO1, SDC2, SDK1, SLC17A9, SNAI1, SNED1, STK10, SUPT3H, TAC1, TGM4, TRPV4, TSPO, UGP2, VSTM4, WNT7B

Column: 41598_2022_16951_MOESM4_ESM.xlsx-Supplementary_Table_16-Unnamed_10
Caption: polymorphisms (SNPs) within CEs, with 232 of these linking to skeleton-related traits (Supplementary Table **14**)  Supplementary Information 3
Genes (371): AIRE, ALX1, AR, ARID3A, ARID5B, ARNT, ARNT2, ATF1, ATF3, ATF5, ATF6, BACH1, BARX2, BATF, BCL6, BHLHE40, BHLHE41, BMAL1, BPTF, BRCA1, CBFB, CDC5L, CDX1, CEBPA, CEBPB, CEBPD, CEBPE, CEBPG, CEBPZ, CREB1, CREM, CTCF, CUX1, CXXC1, DBP, DDIT3, DLX2, DLX3, E2F1, E2F2, E2F3, E2F4, E2F5, E2F6, E2F7, E4F1, EBF1, EGR1, EGR2, EGR3, EGR4, EHF, ELF1, ELF2, ELF3, ELF5, ELK1, ELK3, ELK4, ENO1, EOMES, EPAS1, ERG, ESR1, ESR2, ESRRA, ESRRB, ESRRG, ETS1, ETS2, ETV4, ETV5, ETV7, FEV, FLI1, FOS, FOSB, FOSL1, FOSL2, FOXA1, FOXA2, FOXA3, FOXC1, FOXC2, FOXD1, FOXD3, FOXF1, FOXF2, FOXI1, FOXJ2, FOXJ3, FOXM1, FOXO1, FOXO3, FOXO4, FOXP2, FOXP3, FOXQ1, FUBP1, GABPA, GATA1, GATA2, GATA5, GCM1, GFI1, GFI1B, GLI1, GLI2, GLI3, GLIS3, HAND1, HBP1, HES1, HESX1, HEY2, HIC1, HIF1A, HINFP, HIVEP1, HIVEP2, HLF, HLTF, HMGA2, HNF1A, HNF1B, HNF4A, HNF4G, HOXA1, HOXA10, HOXA13, HOXA5, HOXA7, HOXA9, HOXB1, HOXB6, HOXB7, HOXB8, HOXC6, HOXC8, HOXD10, HOXD13, HOXD4, HSF1, HSF2, IKZF1, INSM1, IRF1, IRF2, IRF3, IRF4, IRF5, IRF7, IRF8, IRF9, JUN, JUNB, JUND, KLF1, KLF15, KLF3, KLF4, KLF6, KLF8, LHX2, LHX3, MAF, MAFA, MAFB, MAFK, MAX, MAZ, MBD2, MECOM, MECP2, MEF2A, MEF2C, MEF2D, MEIS1, MEIS2, MITF, MLXIPL, MTF1, MYBL2, MYC, MYCN, MYF6, MYOD1, MYOG, MZF1, NANOG, NEUROD1, NFAT5, NFATC1, NFATC2, NFATC3, NFE2, NFE2L2, NFIL3, NFKB1, NFKB2, NFYA, NFYB, NFYC, NHLH1, NKX2-1, NKX2-2, NKX2-8, NKX3-1, NKX3-2, NOBOX, NR0B1, NR1D1, NR1H2, NR1H4, NR1I2, NR1I3, NR2C1, NR2C2, NR2E3, NR2F1, NR2F2, NR2F6, NR3C1, NR3C2, NR4A1, NR4A2, NR4A3, NR5A1, NR5A2, NR6A1, NRF1, ONECUT1, ONECUT2, OTX2, OVOL1, PAX2, PAX5, PAX6, PAX8, PBX1, PBX2, PBX3, PDX1, PGR, PITX2, PKNOX1, PLAG1, PLAGL1, POU1F1, POU2F1, POU2F2, POU3F1, POU3F2, POU4F2, POU5F1, POU6F1, PPARA, PPARD, PPARG, PRDM1, PROP1, PTF1A, PURA, RARA, RARB, RARG, RBPJ, REL, RELA, RELB, REST, RFX1, RFX2, RFX3, RORA, RORC, RREB1, RUNX1, RUNX2, RUNX3, RXRA, RXRB, RXRG, SMAD1, SMAD2, SMAD3, SMAD4, SMARCC1, SOX15, SOX17, SOX18, SOX2, SOX4, SOX9, SP1, SP2, SP3, SP4, SPI1, SPIB, SPZ1, SREBF1, SREBF2, SRF, SRY, STAT1, STAT2, STAT3, STAT4, STAT5A, STAT5B, STAT6, TAL1, TBP, TBX2, TBX3, TBX5, TBXT, TCF12, TCF3, TCF4, TCF7, TCF7L2, TEAD1, TEAD3, TEAD4, TEF, TFAP2A, TFAP2B, TFAP2C, TFAP2D, TFAP4, TFCP2, TFDP1, TFE3, TFEB, TGIF1, THRA, THRB, TLX1, TP53, TP63, TP73, TWIST1, USF1, USF2, VDR, VSX2, WT1, XBP1, YBX1, YY1, ZBTB18, ZBTB33, ZBTB4, ZBTB6, ZBTB7A, ZBTB7B, ZFHX3, ZFX, ZIC1, ZIC2, ZIC3, ZNF143, ZNF148, ZNF219, ZNF333, ZNF350, ZNF384, ZNF423, ZNF589
